Paper: PMC12811822 (part 2 of 2)
Gene lists read by software from the paper's tables and supplementary files (Rummagene). Names were converted to human gene symbols, whatever the organism studied; row order is not kept.

Column: MEC-35-e70245-s003.xlsx-Table_S10-Unnamed_8
Genes (214): ABCA12, ABHD4, ACLY, ACO1, ADAMTS3, AFF4, AGPS, AHSA1, ANKLE2, ANKRD11, ANKRD28, AP2B1, AP3D1, ARAP3, ARHGAP5, ARHGEF11, ARHGEF2, ARID4A, ARIH1, ASNS, ASXL2, ATG2B, ATP1A1, ATP2A2, ATRN, ATXN2, ATXN7, B4GALT1, B4GALT3, BAIAP2L1, BCL3, BCORL1, BICD1, BRD10, CASZ1, CBL, CBX6, CDC27, CDKN1A, CEP350, CHORDC1, CLSTN3, CLTC, CMIP, CNNM2, CNOT6L, CREBRF, CSNK1D, DACT2, DAPK3, DGKQ, DIP2B, DIP2C, DLG2, DLG5, DNAJA4, DNAJB4, DNAJB6, DOP1B, DUSP1, DUSP16, EIF3A, EIF4G1, ELK1, ENAH, ENTPD4, ERBB2, ERC1, ETNK2, F2RL1, FASTKD5, FAT4, FBN1, FN1, FOXA1, FOXO3, FOXO4, GAN, GCLC, GPBP1, GSK3B, GYS1, HCFC1, HECTD4, HELZ, HSP90AB1, HSPA4L, HSPA5, HSPA8, HSPB8, HSPD1, HSPH1, INSIG2, JAK1, JMY, JUND, KANSL1, KAT6A, KDR, KIF13A, KIF1B, KLHL21, KY, LATS1, LETM1, LMBR1L, LONRF3, LOXL2, LRP10, LRP2, MAN1A2, MED13, MED13L, MEF2A, MEX3C, MFHAS1, MKNK2, MLLT1, MN1, MRTFA, MTSS1, NCOA6, NCOR1, NGEF, NHSL3, NLK, NOTCH2, NR4A2, NTRK2, NUFIP2, PANK1, PCDH19, PCDH7, PDE4D, PEAK1, PHLPP1, PIK3R3, PPFIA2, PPP3CA, PRKD2, PRRC2B, PXK, R3HDM2, RAB40C, RAI1, RAPGEF1, RBM14, RBM33, RCOR1, RERE, REST, RET, RNF2, RREB1, RUNDC1, SAMD4B, SAMD8, SEC31A, SETD2, SH3RF1, SIK2, SKIL, SLC1A5, SLC23A2, SLC27A2, SLC30A1, SLC38A2, SLC38A3, SMG1, SMG8, SMURF1, SNX9, SOAT1, SPATA13, SPTBN1, SPTLC2, SRCAP, SREBF1, ST14, ST3GAL2, STK40, SUPT6H, TANC2, TJP1, TMEM184B, TNRC18, TNRC6B, TOB2, TOM1L2, TSC1, TSHZ3, UBQLN4, UGCG, USF3, USP19, USP36, VPS35, WDFY3, WDR20, WWC3, YLPM1, YY1, ZBTB38, ZBTB4, ZC3H4, ZDHHC21, ZFHX2, ZHX1, ZMYND19, ZNF507, ZNF592, ZNF865, ZNRF3, ZSCAN21

Column: MEC-35-e70245-s003.xlsx-Table_S12-Unnamed_1
Genes (900): ABCB7, ABCC10, ABCF2, ABI2, ABLIM2, ACD, ACLY, ACP6, ACSL6, ACVR2A, ADAM15, ADAM23, ADAM9, ADAT1, ADD1, ADGRB3, ADGRF5, ADSS2, AFDN, AGAP2, AGFG1, AGFG2, AHSA1, AIMP1, AKAP8L, AKR1A1, ALCAM, ALDH18A1, ALG6, AMN1, AMOTL2, AMPD1, ANK1, ANK2, ANKRD10, ANKRD11, ANKRD17, ANKS1A, ANKS1B, ANKS6, ANLN, ANO3, ANO7, AP1AR, AP1G1, AP2A2, AP2M1, APLF, ARFGAP3, ARFIP1, ARHGAP17, ARHGAP21, ARHGAP25, ARHGAP26, ARHGEF11, ARHGEF37, ARHGEF6, ARL15, ARMC7, ARV1, ASAP1, ASAP2, ASH2L, ASTN1, ATAD1, ATG13, ATG16L1, ATG9A, ATP2B1, ATP2B2, ATP5MC2, ATP5PF, ATPAF1, ATXN2, AUTS2, B3GLCT, B9D2, BABAM1, BAG1, BBS5, BBX, BCAM, BCAS1, BCAS2, BCKDHB, BCL11B, BCL2L13, BEND5, BHLHE41, BICD1, BLTP1, BMAL1, BNIP3, BOD1L1, BPTF, BRD2, BRD7, BRD8, BRPF1, BSDC1, C2CD5, CA7, CACNA1D, CACNA1G, CACNG4, CADM4, CADPS2, CAMK2B, CAMK2D, CAMK2G, CAMTA1, CAPRIN1, CAPZB, CASK, CBFA2T2, CBLB, CBX3, CCDC112, CCDC12, CCDC14, CCDC163, CCDC57, CCDC88A, CCKAR, CCNK, CCNL1, CCNP, CCPG1, CCS, CD40, CD47, CD74, CDC123, CDC14A, CDC37, CDH23, CDK10, CDK8, CELF2, CELF4, CENPH, CEP112, CEP162, CEP350, CFAP91, CFAP97, CHD2, CHD3, CHD4, CHD5, CHD6, CHMP3, CHST15, CIRBP, CLASP1, CLHC1, CLPB, CLPX, CLTA, CLTB, CNKSR2, CNNM3, CNOT1, CNOT6, CNOT7, CNP, CNTN5, COMMD3, COPE, COPS2, COPS4, CPEB2, CPSF6, CPT1A, CPXM2, CR2, CRACDL, CRELD2, CRYL1, CRYZ, CSMD1, CSMD3, CSTF2, CTBP1, CTDSP2, CTNNA2, CTPS2, CUL2, CUL9, CUTA, CUTC, CXXC5, CYB5A, CYB5R4, D2HGDH, DAB2, DACH1, DAXX, DAZAP1, DBNL, DCAF11, DCAF4, DCLRE1A, DDHD1, DDX20, DDX31, DDX3X, DERL2, DHODH, DIP2B, DLG2, DLG5, DLGAP1, DLGAP4, DMAC2, DMTF1, DMXL1, DNAJB2, DNAJC19, DNM1, DNMT3A, DOCK4, DOCK7, DOP1B, DPF2, DSCAML1, DTNA, DYNC1I2, DYNLT1, DYSF, EDEM3, EEF1AKMT2, EEF2K, EFCAB10, EFCC1, EIF3E, EIF4B, EIF4G3, ELAVL4, ELMOD1, EMB, EML1, ENAH, ENGASE, ENKUR, ENOX1, ENTPD6, EPB41, EPB41L1, EPB41L2, EPB41L3, EPHB1, EPHX4, ERCC6L2, ERGIC3, ERICH2, ESYT1, EVA1C, EWSR1, EXOC3, EXOC6, EXOG, EXOSC5, EYA3, EZH2, FAM13B, FAM163B, FAR1, FBRS, FBRSL1, FBXL6, FBXO38, FBXO42, FBXW12, FBXW9, FGFR2, FHL1, FIP1L1, FKBP2, FLOT2, FMR1, FN1, FNDC3A, FNIP1, FOXK1, FRMD4A, FRY, FUBP1, FUT8, FUZ, FYN, GABRA3, GABRB2, GADL1, GALNTL6, GAPVD1, GATAD1, GATD1, GCK, GDAP1L1, GEMIN2, GGA1, GGNBP2, GGPS1, GIT2, GLRB, GNB2, GNPDA2, GNPNAT1, GNPTG, GNS, GOLGA2, GOSR2, GPAM, GPCPD1, GPD1L, GPHN, GREB1L, GRIA2, GRID1, GRIN1, GRK6, GSAP, GSK3B, GSTM3, GTF2I, GUF1, GULP1, HDAC9, HECW1, HEMK2, HEPACAM, HEXD, HIPK3, HLF, HNRNPA1, HNRNPA2B1, HNRNPD, HNRNPH3, HNRNPM, HSCB, HSF2, HSPH1, HTRA2, HUNK, HUS1, IDI1, IFNAR1, IFNGR2, IGBP1, IGFN1, IGSF3, INIP, INPP5A, IP6K1, IPO13, IRAK4, IRF1, ISOC1, ITFG2, ITGB6, ITPA, ITPRID1, ITSN1, JADE1, JAM2, JMJD1C, KARS1, KAT5, KATNIP, KBTBD4, KCNC4, KCND3, KCNH7, KCNIP4, KCNT2, KCTD7, KDM2A, KDM8, KIAA1191, KIAA1217, KIF19, KIF1A, KIF1C, KIF21B, KIFBP, KIZ, KLC4, KMT2A, KPTN, LCMT2, LDHA, LGALS8, LOXL3, LRBA, LRP2, LRP2BP, LRRC31, LRRC42, LRRC4C, LRRFIP2, LUC7L2, LUZP2, MACF1, MACROH2A2, MADD, MAG, MAGI2, MALSU1, MAP2K4, MAP3K9, MAP4, MAP4K4, MAP7, MAP7D2, MAP7D3, MAP9, MAPK10, MARCHF3, MARCHF7, MARCHF8, MARK1, MARK2, MBIP, MBNL1, MBNL2, MCUR1, MDM2, MEAF6, MED20, MED25, MEF2C, MEGF10, MEIS1, MFF, MGAT4A, MGLL, MIA2, MIEN1, MIER1, MIER3, MLST8, MMADHC, MND1, MON2, MORN2, MORN5, MPDU1, MPDZ, MPPE1, MPPED1, MPRIP, MRPL33, MRPL34, MRPS10, MS4A15, MSRA, MTCH1, MTCL1, MTDH, MTSS1, MYBPH, MYCBPAP, MYH10, MYO9B, MYT1L, N4BP2, NACA, NADK2, NADSYN1, NAPA, NASP, NCMAP, NCOA1, NCOA2, NCOR1, NCOR2, NDE1, NDFIP2, NDUFA7, NDUFAF2, NDUFB6, NDUFV2, NEBL, NEK10, NEK3, NELFA, NFAT5, NFIX, NFX1, NHERF2, NHP2, NMRK1, NONO, NR1D2, NR2C2, NRCAM, NRDC, NREP, NRIP3, NRXN2, NSL1, NT5C3A, NTHL1, NTM, NTPCR, NTRK2, NUDCD2, NUFIP2, NUP98, NYAP2, ODF2L, OGFOD1, OLFM1, OSBPL1A, OXR1, PABIR2, PABPC4, PANK2, PARP11, PATJ, PAXBP1, PBXIP1, PCDH1, PCGF6, PCLO, PCM1, PCMT1, PCNP, PCNX1, PCSK2, PCYOX1L, PCYT1A, PDCD2, PDE4DIP, PDGFB, PEX1, PFDN4, PFKFB3, PFKP, PHACTR2, PHACTR3, PHF14, PHF19, PHF20, PHF20L1, PHF3, PHIP, PHKA2, PHLDB1, PHLDB2, PHRF1, PIAS2, PICALM, PIGB, PINK1, PKNOX1, PLCB1, PLCB4, PLEKHA1, PLEKHM2, PLP1, PLPP4, PLXNB2, PLXNB3, POC5, POLDIP3, POLG, POLR1D, PON2, PPFIA2, PPP1R12A, PPP1R13B, PPP1R9A, PPP2R2B, PPP2R5D, PPP3CA, PPP4R1, PPP6R3, PRDM2, PRDM4, PRDX3, PRIMPOL, PRKAG3, PRKD1, PRMT9, PRPF38B, PRPF39, PRPF4, PRPF40A, PRRC2B, PRRC2C, PRUNE2, PSMG2, PSTPIP1, PTBP2, PTCH1, PTPN1, PTPN5, PTPRD, PTPRO, PTPRT, PUF60, PXYLP1, R3HDM1, R3HDM2, RAB24, RAB37, RAB3GAP1, RAB4A, RAB6B, RABGAP1, RABGEF1, RAD23B, RAP1GAP, RAP1GAP2, RAPGEF1, RASGRF2, RAVER2, RBFOX2, RBFOX3, RBM25, RBM39, RCN1, RELCH, RERE, RETREG2, RFX3, RGS12, RHBDL2, RHEB, RHOBTB3, RIF1, RIMBP2, RIMS2, RIPOR1, RNF13, RNF157, RNF220, RNF25, ROBO3, ROR2, RPA3, RPGR, RPRD1A, RPRD1B, RTKN2, RUBCN, RUNDC3B, RXRG, RXYLT1, SAE1, SART1, SAT1, SCAMP2, SCG5, SCHIP1, SCN2A, SCN8A, SCRIB, SCYL1, SEMA6A, SEMA6D, SENP6, SEPSECS, SEPTIN7, SERHL2, SERPINH1, SET, SETX, SF1, SFT2D1, SFXN3, SGCE, SGSH, SH3GL2, SH3GL3, SH3GLB2, SH3PXD2A, SIPA1L2, SIRT2, SIRT3, SIRT5, SLAIN1, SLC10A1, SLC16A12, SLC20A2, SLC25A10, SLC25A29, SLC25A33, SLC26A11, SLC2A12, SLC2A8, SLC35B1, SLC36A4, SLC37A4, SLC38A7, SLC43A3, SLC44A1, SLC4A3, SLC4A8, SLC51A, SLC66A2, SLC68A1, SLC8A3, SLC9A7, SLIT2, SLMAP, SLX4, SLX9, SMARCA4, SMARCC2, SMG6, SNCB, SNRPA1, SNTG1, SNX2, SNX24, SNX4, SORBS1, SORBS2, SPAG8, SPAG9, SPARC, SPATA6, SPOCK1, SPTAN1, SQSTM1, SRCAP, SRPK2, SRPX, SRSF10, SRSF11, SRSF6, SRSF9, ST18, ST7, ST8SIA5, STK32A, STMN4, STRADA, STRN3, STX5, SUCLG1, SUCO, SUFU, SUN1, SUPT7L, SUSD4, SYNJ1, SYNRG, SYT10, SYVN1, SZT2, TACC1, TACC2, TAF1C, TAF3, TANC2, TARBP1, TASP1, TBC1D12, TBC1D20, TBC1D22A, TBC1D7, TBC1D9, TCF25, TCF3, TCF7L2, TCP11L2, TDG, TDP2, TENM2, TERF2, TGOLN2, THADA, THG1L, THSD7B, TIA1, TLE4, TMCC1, TMEFF2, TMEM144, TMEM14C, TMEM161B, TMEM183A, TMEM201, TMEM220, TMEM25, TMEM53, TMEM59L, TMEM87A, TMEM9B, TMPO, TMTC1, TMTC4, TNFRSF21, TNIP1, TNRC18, TNS1, TPCN2, TPM1, TPT1, TRA2A, TRAF7, TRAK1, TRAPPC2L, TRDMT1, TRIM37, TRIM7, TRIM9, TRIO, TRMT61B, TRUB1, TSNARE1, TSPAN31, TSPAN5, TSPO2, TTC13, TTC29, TTC39C, TTLL1, TUB, TUBE1, TUT4, TXNL4A, U2AF1, U2SURP, UACA, UBA5, UBA7, UBAC2, UBP1, UBR3, UBXN11, UFC1, UFSP2, UIMC1, UNC79, UNC93B1, UNK, UPF3A, UPRT, UROD, USP12, USP20, USP25, USP5, USP53, VAPA, VDAC1, VIP, VIRMA, VIT, VPS39, VSTM4, WASF1, WDR46, WDR47, WIZ, WNK3, WNT3, XYLT2, YIF1B, YIPF3, YPEL4, YRDC, YTHDF3, ZC2HC1A, ZDHHC12, ZDHHC14, ZDHHC16, ZDHHC20, ZDHHC6, ZFAND2A, ZFR2, ZFYVE19, ZFYVE21, ZFYVE27, ZFYVE9, ZMIZ1, ZMYND11, ZMYND8, ZNF148, ZNF207, ZNF274, ZNF277, ZNF326, ZNF384, ZNF385A, ZNF385B, ZNF385D, ZNF410, ZNF462, ZNF512, ZNF521, ZNF536, ZNF618, ZNFX1, ZUP1

Column: MEC-35-e70245-s003.xlsx-Table_S12-Unnamed_7
Genes (521): A2ML1, AADAT, ABCB11, ABCB7, ABCB9, ABI2, ACLY, ACP6, ACSL3, ACSL6, ADD1, ADH5, AGFG2, ALDH18A1, ALDH8A1, ALDH9A1, ANKRD10, ANKRD11, ANKRD13A, ANKZF1, ANO7, ANXA6, AP1G1, AP2A2, AP4B1, APLP2, ARFGEF2, ARFIP1, ARHGAP11A, ARL14EP, ARMC7, ARSG, ATE1, ATG16L1, ATIC, ATOX1, ATP5MC2, ATP7B, ATPAF1, ATRX, ATXN2, B4GALT7, BAG1, BAZ1A, BIRC6, BLOC1S6, BRD3, BRD8, BRPF1, BTLA, C2CD2, C3, C8B, CAMK2D, CAPRIN1, CASK, CAST, CBLB, CBX3, CCDC85A, CCNK, CCNQ, CCPG1, CD40, CD74, CDC123, CDC14A, CDK10, CDV3, CEACAM1, CENPH, CEP250, CEPT1, CERT1, CFH, CFI, CHD3, CHD4, CLCNKA, CLHC1, CLIC2, CLPX, CMBL, CNOT1, COMMD3, COPS4, CPNE8, CPSF6, CPT1A, CPXM2, CR2, CRADD, CRYZ, CTBP1, CTDSP2, CTTNBP2, CUL9, CUTA, CYB5R4, CYP2R1, CYP2W1, CYP39A1, DAXX, DAZAP1, DCAF11, DDHD1, DDX3X, DDX41, DEDD2, DHODH, DMAC2, DMTF1, DMXL1, DNAJC19, DNAJC28, DNM1, DYNLT1, EFCAB11, EIF3H, EIF4A2, EIF4B, EIF4G3, EML4, ENGASE, ENO1, ENPP2, ENTPD6, EPB41L2, EPB41L5, EPN2, ERBIN, ERGIC3, ESYT1, EWSR1, EXOC1, EXOC7, EXOG, F8, FAF2, FAH, FAM151B, FAM228B, FAR1, FBLN2, FBRS, FBRSL1, FBXO3, FBXO42, FBXW12, FBXW7, FCN3, FECH, FGFR1, FGFR2, FIP1L1, FKBP11, FKBP8, FKTN, FLNB, FMR1, FN1, FOXK1, FOXN3, FOXP2, FUBP1, G6PC3, GAPVD1, GATAD1, GATAD2A, GATC, GBF1, GC, GCA, GCDH, GGNBP2, GLCCI1, GLYATL3, GLYR1, GNPDA2, GNPNAT1, GOLGA2, GPCPD1, GPD1L, GRIPAP1, GSK3B, GSTA2, GSTM3, GSTZ1, HAL, HECTD1, HECTD4, HEMK2, HERC2, HGF, HLF, HNRNPA1, HNRNPA2B1, HNRNPAB, HNRNPD, HNRNPH3, HPD, HPX, HSCB, HSF2, IBTK, IDI1, IDNK, IFT80, IGBP1, IGF2BP3, ING4, INIP, IRF1, IRF2, ITPA, IVNS1ABP, IWS1, KAT6B, KBTBD4, KIAA1191, KIZ, KLKB1, KNG1, KPTN, KYNU, LARP4, LGALS8, LLGL1, LMAN2, LMBR1L, LRP10, LRRC19, LRRFIP2, MACROH2A2, MAFK, MAP2K4, MAP3K7, MAPK13, MAPK15, MAPKAP1, MARK1, MBIP, MBNL1, MCFD2, MCRIP2, MCUR1, MDM2, MDM4, MEAF6, MED20, MGAT4A, MGST3, MIA2, MIA3, MIER1, MINK1, MKRN1, MMADHC, MOGAT1, MPC1, MPDZ, MPPE1, MRPL33, MRPL34, MTCH1, MTCH2, MTDH, MTFR1L, MTRR, MTSS1, MYH10, MYO6, N4BP2, N4BP2L2, NACC1, NADSYN1, NASP, NCOA2, NCOR1, NCOR2, NDUFA7, NDUFB6, NME4, NMRK1, NOB1, NR1D2, NR1H4, NR2C2, NREP, NT5C2, NT5C3A, NUDCD2, NUDT4, OARD1, OGA, OPA3, OSBPL9, OXR1, P4HA2, P4HB, PACSIN2, PACSIN3, PAICS, PANK2, PANK4, PAPOLG, PATJ, PATZ1, PAXBP1, PC, PCMT1, PFKFB3, PHF19, PHF20, PHF20L1, PHF3, PHGDH, PHLDB1, PHLDB2, PICALM, PINK1, PKHD1, PLCB4, PLEKHA1, PNPLA8, PPARGC1B, PPIG, PPIP5K2, PPM1J, PPM1M, PPP1R13B, PPP4R1, PRDM11, PRKAG3, PRMT9, PROM1, PROX1, PRPS2, PRR14, PRRC2C, PRUNE2, PSMB5, PSPH, PTGR3, PTPN1, QKI, QTRT1, RAB24, RAB3GAP1, RAD23B, RALYL, RAPGEF2, RARRES2, RAVER2, RBBP6, RBM23, RBM39, RBM47, RBM5, RBMS1, RBPMS, RCN1, RDH5, RELCH, RETREG2, RMDN3, RMND1, RNF25, RNF38, RNFT1, RPL38, RPLP2, RPS19BP1, RPS2, RPS27A, RPS7, RRBP1, RUFY1, RXRG, SAFB, SAMD1, SAP30L, SBF1, SCAI, SCO1, SCYL1, SEMA3F, SEMA6D, SEPTIN7, SERPINA11, SERPING1, SESN1, SET, SETX, SF1, SFPQ, SGSM3, SIRT2, SIRT3, SLC18B1, SLC20A2, SLC22A16, SLC25A28, SLC25A29, SLC30A9, SLC37A4, SLC38A9, SLC39A14, SLC67A1, SLC71A1, SLC9A7, SLC9A8, SLCO2B1, SLMAP, SMARCA2, SMARCA4, SMARCC2, SMOX, SNAP91, SNRPA1, SNX13, SNX2, SNX4, SPART, SPTAN1, SQSTM1, SRPX, SRRM1, SRSF1, SRSF10, SRSF11, SRSF5, SS18, SSBP2, SSH2, SSR4, ST3GAL4, ST6GAL1, STAB2, STAP2, STAT6, STK16, SUCO, SWT1, SYNJ1, SYNRG, SZT2, TAB3, TACC2, TAT, TATDN3, TAX1BP1, TBL2, TCERG1, TCF3, TDG, TFR2, THG1L, TIA1, TLE4, TLN1, TMCO6, TMEM165, TMEM183A, TMEM25, TMEM41A, TMEM82, TNIP1, TNS2, TP53I11, TPM1, TPP2, TPT1, TRA2A, TRAF3IP2, TRAPPC2L, TRIM3, TRIM7, TRMT44, TRMT61B, TSG101, TSLIG1, TSPAN12, TUT4, TXNL4A, U2AF1, U2SURP, UBA7, UBR5, UBXN1, UFC1, UFD1, UFL1, UNK, USP12, USP20, USP5, VAPA, VEGFA, VIRMA, VSTM4, VTN, WNK3, XAF1, YTHDC1, ZBTB49, ZDHHC6, ZFR, ZFYVE19, ZFYVE21, ZMYND11, ZNF148, ZNF207, ZNF277, ZNF326, ZNF608, ZNF618, ZNF622, ZNF654, ZNF827, ZNFX1

Column: MEC-35-e70245-s003.xlsx-Table_S15-Unnamed_7
Genes (78): AAMDC, ABCB9, ABCC4, ABHD16B, ABHD4, ADH5, ALDOB, APPBP2, BCAS3, CHN2, CHRAC1, CLCN6, CNGB1, COL1A2, COQ5, CXCR3, CYP2R1, DCAF15, DGAT2, DGKB, DNAJA4, EGLN2, ERBB4, ERCC4, F7, FBXW8, FECH, G3BP2, GAPDH, GAPDHS, GPC3, H3-3B, HLTF, HPS3, HRG, HSPA8, HTATIP2, IMMP2L, ITGA10, LY6G6D, LYN, MARK3, MITF, MON1B, MRPS15, MTHFR, MYO5C, NECAB2, NID2, NIPAL2, NR2C2AP, NTF4, OSGIN2, PCDH12, PCNX4, PDCD2L, PDXDC1, PICALM, PLA2G15, QSOX1, RNF213, RRBP1, RSAD2, SLC2A2, SPAG5, SPMAP2L, SPMIP8, SYS1, TESC, TM9SF4, TMEM147, TOP2B, TPD52L2, TTC39A, UVRAG, VWA1, WWC1, WWOX

Column: MEC-35-e70245-s003.xlsx-Table_S17-Unnamed_1
Genes (175): ATF3, ATOH7, BACH1, BACH2, BATF, BATF3, BHLHA15, BHLHE22, BHLHE23, BNC2, CEBPB, CEBPE, CEBPG, CTCF, CUX2, DBP, E2F1, E2F2, E2F4, EBF1, EBF3, ESR2, ESX1, ETV5, FIGLA, FOS, FOSL1, FOSL2, FOXB1, FOXC1, FOXC2, FOXD2, FOXD3, FOXE1, GLIS1, GLIS2, GLIS3, GMEB2, GSX2, HES1, HES2, HES5, HES7, HINFP, HLF, HNF1A, HNF1B, HOXA3, HOXA6, HOXB1, HOXB7, HOXC11, HOXC12, HSF1, IRF4, IRF5, IRF6, IRF7, IRF8, IRF9, JDP2, JUNB, JUND, KLF1, KLF10, KLF12, KLF14, KLF15, KLF16, KLF3, KLF4, KLF5, LBX1, LHX5, LHX6, LHX9, MAFK, MEF2A, MEF2B, MEF2C, MEF2D, MEOX1, MEOX2, MYBL1, MYF5, MYOG, NEUROG1, NFE2, NFIA, NFIB, NFIC, NFIL3, NFIX, NFKB1, NFKB2, NHLH1, NHLH2, NOTO, NR1I2, NR1I3, NR2C1, NR2C2, NR2F1, NR2F2, NR2F6, NR3C1, OLIG1, OLIG2, OLIG3, ONECUT3, PATZ1, PAX2, PAX4, PAX8, PHOX2B, PLAG1, PLAGL2, PPARD, PRDM9, PROP1, RFX1, RFX2, RFX5, RREB1, RUNX2, RXRB, RXRG, SP1, SP2, SP4, SP5, TBP, TCF21, TCFL5, TEF, TFAP2A, TFAP2B, TFAP2C, TFAP2E, TFAP4, TFDP1, THRB, VAX1, VEZF1, VSX1, VSX2, ZBED2, ZBED4, ZBTB14, ZBTB17, ZBTB24, ZBTB33, ZBTB7B, ZEB1, ZFP57, ZNF135, ZNF148, ZNF211, ZNF213, ZNF281, ZNF320, ZNF331, ZNF343, ZNF354A, ZNF384, ZNF454, ZNF460, ZNF530, ZNF549, ZNF574, ZNF610, ZNF669, ZNF692, ZNF740, ZNF93

Column: MEC-35-e70245-s003.xlsx-Table_S17-Unnamed_7
Genes (143): ARGFX, ATF4, ATF7, BARX2, BCL11A, CEBPA, CEBPB, CEBPD, CEBPE, CEBPG, CTCFL, DBP, E2F8, EBF1, EBF3, EGR1, EGR2, EGR3, EGR4, EPAS1, ESX1, FOXA1, FOXA2, FOXA3, FOXB1, FOXC1, FOXC2, FOXD1, FOXD2, FOXD3, FOXE1, FOXG1, FOXI1, FOXK1, FOXK2, FOXL1, FOXN3, FOXO4, FOXO6, FOXP1, FOXP2, FOXP3, FOXP4, FOXS1, GCM2, GLI3, GLIS1, GLIS2, GLIS3, GMEB2, HINFP, HLF, HMBOX1, HNF1A, HNF1B, HOXB13, IKZF1, INSM1, JDP2, KLF1, KLF10, KLF12, KLF14, KLF15, KLF16, KLF17, KLF2, KLF3, KLF4, KLF5, KLF7, KLF9, LMX1A, LMX1B, MAZ, MEF2A, MEF2B, MEF2C, MEF2D, NFIL3, NFIX, NFKB1, NFKB2, NOTO, PATZ1, PHOX2B, PLAG1, PLAGL2, POU2F3, POU4F1, POU4F3, POU5F1, PRDM9, PROP1, RREB1, SP1, SP2, SP4, SP5, SP9, TBX5, TCFL5, TEF, TFAP2A, TFAP2B, TFAP2C, TFAP2E, TFDP1, VAX1, VEZF1, VSX1, VSX2, YY2, ZBED4, ZBTB14, ZBTB24, ZBTB33, ZBTB7B, ZBTB7C, ZFP42, ZIC1, ZIC4, ZIC5, ZIM3, ZNF135, ZNF148, ZNF213, ZNF281, ZNF320, ZNF354A, ZNF384, ZNF454, ZNF460, ZNF524, ZNF530, ZNF558, ZNF610, ZNF669, ZNF682, ZNF684, ZNF692, ZNF740, ZNF93

Column: MEC-35-e70245-s003.xlsx-Table_S18-Unnamed_7
Genes (19): ABHD4, ASAP1, CLTC, DLG2, DUSP16, ENPEP, FMO5, HERPUD1, HMGCS1, IFNAR2, KANSL1, MIS18A, PDE12, PLIN2, RIOX2, RPS26, SGK1, SIPA1L2, VDR
